Paper: PMC10954684
Gene lists read by software from the paper's tables and supplementary files (Rummagene). Names were converted to human gene symbols, whatever the organism studied; row order is not kept.

Column: mmc1.docx-0-Gene
Genes (5): ADAMTS5, MMP13, GAPDH, MMP3, TIMP1
